Paper: PMC7530670
Gene lists read by software from the paper's tables and supplementary files (Rummagene). Names were converted to human gene symbols, whatever the organism studied; row order is not kept.

Column: 41598_2020_Article_73347.nxml--Inflammatory_marker
Caption: of correlations between IL-2 mRNA expression and different inflammatory markers in the AT (Table **5**)  Correlation of IL-2 low and high expression clusters observed in obese individuals with various cytokines/chemokines and TLRIL-2 < 6.7-folds(r value, n = 14)IL-1BIL-5IL-6IL-8IL-10IL-12AIL-13IL-18CCL2CCL3CCL5CCL8CCL11CCL15CCL19CCL20CCR1CCR2CCR5CD16ITGAXCD163TNFαTGFβIFNB1TLR10IRF5MyD88
Genes (22): CCL8 CCL2 CCR5 TLR10 CCL19 CD163 CCR1 IL10 CCL15 IFNB1 IL12A CCL11 IRF5 CCR2 IL13 ITGAX IL18 CCL5 CCL3 CCL20 IL6 IL5

Column: 41598_2020_Article_73347.nxml--TLRs_signaling_molecules
Genes (10): TLR4 IRF5 TLR2 TLR7 TLR10 TLR9 IRAK1 TRAF6 TLR8 TLR3
